Paper: PMC12428349
Source: Rummagene, which extracts columns of genes from supplementary tables. Genes are given as human symbols even where the study used another organism, and not in the table's order.

Column: ijms-26-08324.nxml-Table_1-Gene_Symbol
Genes (15): SC5D, MSMO1, FDPS, SCD, DHCR24, ACAT2, EBP, FDFT1, MVD, NSDHL, CYP51A1, LBR, SQLE, DHCR7, HMGCS1

Column: ijms-26-08324.nxml-Table_2-Upstream_Regulator
Genes (9): OGA, THEM6, TP53, KIF3A, IFT88, CST5, ILF3, SREBF1, NUPR1

Column: ijms-26-08324.nxml-Table_3-Gene
Genes (7): KRT5, FOXJ1, IVL, WDR89, MUC5AC, SCGB1A1, TP63
